Source: Rummagene, which extracts columns of genes from supplementary tables. Genes are given as human symbols even where the study used another organism, and not in the table's order.

Genes (7): CFTR DNAAF1 DNAAF4 DNAH1 DNAH11 DNAH5 RSPH3
Column: JOIM-297-93.nxml-Table_1-WES_results

Paper: PMC11636425
